Paper: PMC11093576
Gene lists read by software from the paper's tables and supplementary files (Rummagene). Names were converted to human gene symbols, whatever the organism studied; row order is not kept.

Column: hc9-8-e0431.nxml-TABLE_1-Gene
Genes (11): SAMM50, SERPINA1, SUGP1, MBOAT7, SORCS2, SNX29, TAF4B, PDE7B, PARVB, YJEFN3, PNPLA3
